Paper: PMC5464816
Gene lists read by software from the paper's tables and supplementary files (Rummagene). Names were converted to human gene symbols, whatever the organism studied; row order is not kept.

Column: oncotarget-08-32639.nxml--Target_gene
Caption: as previously described. The primers used and associated product lengths are shown in Table **3**  The primers and length of products of relative genesGAPDHWNT7BGSK3BCDH1WNT5ACCND1MYC
Genes (7): CCND1, CDH1, GAPDH, GSK3B, MYC, WNT5A, WNT7B
